Paper: PMC8852280
Gene lists read by software from the paper's tables and supplementary files (Rummagene). Names were converted to human gene symbols, whatever the organism studied; row order is not kept.

Column: Data_Sheet_1.docx-0-Target_gene
Caption: observed in the pre-injected or blood-injected mice using a previously established bleeding model (19) (**Supplementary Figure 1**)  Click here for additional data file
Genes (7): GAPDH, TGFBI, TGFB1, FN1, MMP9, COL1A2, COL1A1

Column: Data_Sheet_1.docx-1-Target_antigen
Caption: observed in the pre-injected or blood-injected mice using a previously established bleeding model (19) (**Supplementary Figure 1**)  Click here for additional data file
Genes (5): MMP12, MMP2, MMP14, MMP19, MMP9
